Paper: PMC6557849
Source: Rummagene, which extracts columns of genes from supplementary tables. Genes are given as human symbols even where the study used another organism, and not in the table's order.

Column: 41467_2019_10386_MOESM4_ESM.xlsx-Figure_2e-Unnamed_4; 41467_2019_10386_MOESM4_ESM.xlsx-Figure_6i-Unnamed_3
Caption: Source Data
Genes (5): CXCL8 IL6 MMP12 MMP3 SERPINE1
